Paper: PMC5462853
Gene lists read by software from the paper's tables and supplementary files (Rummagene). Names were converted to human gene symbols, whatever the organism studied; row order is not kept.

Column: NIHMS842426-supplement-1.docx-3-geneName
Caption: with pegylated-asparaginase vs. high-dose methotrexate. Exclusion criteria are described in Figure 1 and the **Supplementary Methods**
Genes (122): FBXO33, AP1S3, TSLIG3A, SLC35F4, NELL2, ACTN1, FCHSD2, EDAR, TBXT, CAMK1D, EPHA4, CSMD1, PRIM2, CPA1, CYP2E1, KCNIP4, GMPS, ABCA13, MGST2, COL12A1, KIAA1217, SEL1L, TBX15, SCGB2B2, IGSF11, LAMA1, SMCO2, TTC13, FAN1, TOGARAM2, CRADD, FANCL, GRHL2, DCAF8L2, DYRK1A, DCC, HTR7, OR5AU1, APCS, C1QTNF7, TLE4, METAP1, DDX10, CACNB2, CBLN2, ELAPOR1, WARS2, SLC10A2, E2F7, PTPRD, SHROOM2, ZNF136, YTHDC2, HES1, IFTAP, PTF1A, RGS22, C1orf198, ALCAM, ADGRB3, KIF21A, FARP2, CDO1, ZNF44, BABAM2, FARS2, PTPDC1, RBFOX1, SLC33A1, KCNJ4, TMEM132B, TRAF3, LINGO2, NRXN1, ADAMTS9, MAB21L3, FOXO1, ZNF385D, ZNF20, HYDIN, SOBP, RPS24, MUC2, CSRP2, MPPED1, GRID2, NRXN3, ADGRL2, FAM171A1, SLC2A13, DPH6, ETV6, NKD1, FHIT, NFIA, PTPN14, FHOD3, ZNF700, SOX9, PCDH15, EPHB1, PARP8, GRK3, COL6A6, SOX12, MACROD2, COL8A1, SPAG17, OMA1, NALCN, CTNNA2, SERINC5, ZC3H3, DIAPH3, RGS6, UBE3D, RGMA, MN1, CACNA1C, ZNF69, ZNF169, ARHGEF28

Column: NIHMS842426-supplement-1.docx-4-geneName
Caption: with pegylated-asparaginase vs. high-dose methotrexate. Exclusion criteria are described in Figure 1 and the **Supplementary Methods**
Genes (41): FOXA2, ELAPOR1, NRG1, EPB41L3, PLEKHA3, SALL3, IPO11, DMRTA1, NWD2, RASSF2, FOXO1, SYN3, HIF1AN, TMPRSS15, PLXNA4, CADPS, NMD3, MBIP, BEST3, DPH6, PROKR1, COMMD7, FBXO48, CRH, FAM107B, TPD52, APLF, TRIM16, TRIM55, NCAM2, CDK6, CAPN14, VAV2, TMEM229B, PTPRD, PCSK1, CBLN2, KIF26B, NDST1, ABCA5, CFAP299

Column: NIHMS842426-supplement-1.docx-5-geneName
Caption: with pegylated-asparaginase vs. high-dose methotrexate. Exclusion criteria are described in Figure 1 and the **Supplementary Methods**
Genes (92): DMD, TNIK, THSD7B, RGS9, FARP2, S1PR1, CDHR2, COXFA4, PKD1L2, LAT, ROBO1, CHRNA2, MEGF11, LMTK2, CSMD1, BCAS4, NELL1, MAML3, IRX1, FAT4, RBMXL2, NTRK3, GTF3C5, NAV3, TMCO5A, C6orf118, DIAPH3, PTPRT, DDX10, RALYL, ECHS1, TENM3, NRDE2, TUB, HSPA5, NMT2, SCD5, ENPP6, RIN3, RTTN, CCDC85A, CHCHD6, RNF150, TSLIG3A, ATP8A2, TMEM132D, IPMK, OR6C6, CD226, GRIA4, CHL1, KALRN, SP1, ZNF133, VMA12, RASSF2, RPS24, CHD1, DNAH9, GALNT10, PLAAT1, DENND2A, MTRR, MYO5B, DHX36, SCIN, LINGO2, CNTN4, APOB, C18orf63, HS3ST5, FAM107B, LOXHD1, CYB5A, ARHGEF26, VWDE, GDAP1L1, SHANK2, FBXW7, ADGRV1, COBL, KRT19, RPE65, ABAT, ARL6IP6, P2RX7, MITF, NPAS2, HSCB, CEP43, FMOD, RPS6KA2

Column: NIHMS842426-supplement-1.docx-6-geneName
Caption: with pegylated-asparaginase vs. high-dose methotrexate. Exclusion criteria are described in Figure 1 and the **Supplementary Methods**
Genes (99): RASGRP3, CAMTA1, MRGPRE, ATG7, CYP26B1, SARDH, SGK3, SGCZ, ANTXR1, ZNF439, BABAM2, CLDN23, DNAH9, ANK2, SP7, PTPRG, SCAMP1, SLC10A2, ABCA13, SYNPR, ONECUT2, LZTS1, LRTM3, AKNA, AGBL1, SLC33A1, TCERG1L, DDC, ARMC1, LTF, TMCO5A, DYNC1I1, GRM5, HEXA, POLDIP3, OTP, INSC, NTRK2, NKD1, CSMD1, TANGO2, SH3GL2, ALCAM, DCLK2, RBFOX1, RUNX1, SERINC5, SDR42E1, VCAN, CNTN5, F5, KYAT3, BCKDHB, DPP4, ARHGEF26, ARHGEF3, C7orf25, GTF2B, MYO6, COL6A5, GPR149, FAM107B, MYO9A, BFSP2, RCSD1, LRRN1, WWOX, FMO1, P3H2, ADGRL2, FAR1, FGF14, CDH23, RYR3, MUC20, DIP2C, MGRN1, LCE3E, TLN2, MET, FHIP2B, PDZRN3, INSIG2, IPMK, KCNJ4, MED15, RAD51AP2, KIF5B, GRIN2A, STXBP5L, SRFBP1, ARHGAP21, DSCAM, BCL9, GATA6, DHX36, KIAA1549L, CYP7B1, GSDME

Column: nihms842426.nxml--Gene
Caption: three which increased relapse risk in blacks, 18 in Hispanics, and four in whites (**Table 1**)  SNPs associated with relapse in discovery (n=2,225) and replication (n=719) cohortsPTPN14SHROOM2NELL2CYP2E1FARP2BEST3PCSK1RNASET2LZTS1DSCAMGRIN2ADDCLTFDNAH9GSDMC
Genes (15): SHROOM2, FARP2, CYP2E1, BEST3, DDC, LTF, LZTS1, PCSK1, NELL2, DSCAM, DNAH9, GRIN2A, RNASET2, GSDMC, PTPN14
